Paper: PMC11914268
Source: Rummagene, which extracts columns of genes from supplementary tables. Genes are given as human symbols even where the study used another organism, and not in the table's order.

Column: 41421_2025_790_MOESM2_ESM.xls-Table_S2-Unnamed_6
Genes (5): SP3, SP4, SP1, SP2, SP5

Column: 41421_2025_790_MOESM2_ESM.xls-Table_S3-A_list_of_genes_clustered_based_on_similar_expression_profiles_across_pseudotime
Genes (6): CLIC1, BAG6, GPANK1, C6orf47, MSH5, PRB3
